Paper: PMC11948065
Gene lists read by software from the paper's tables and supplementary files (Rummagene). Names were converted to human gene symbols, whatever the organism studied; row order is not kept.

Column: ADVS-12-2406021-s001.docx-1-Supplementary_Table_S2a_Primers_for_qRT-PCR
Genes (29): ACTB, CDSN, CLDN1, CLDN4, CTNND1, DNMT1, DNMT3A, DNMT3B, DSG1, DSG2, DSP, FLG, FN1, ICAM1, IVL, KRT1, KRT10, KRT14, KRT16, KRT5, OCLN, PARD3, SORBS3, TET1, TET2, TET3, TGM1, TJP1, VIM
